Paper: PMC8957363
Gene lists read by software from the paper's tables and supplementary files (Rummagene). Names were converted to human gene symbols, whatever the organism studied; row order is not kept.

Column: main.nxml--Gene_names
Caption: (Fig. 5B). There were 49 potential genes associated with Gancao-Banxia pair against moderate COVID-19 (**Table 4**)  Target information of the intersection of 49 genesPPARGSERPINE1ERN1VEGFAMAPK14NFKB1MCL1EGFRF2DPP4CASP3CCND1TTRG6PDIL2IL4TNFMAPK8STAT1HMOX1ICAM1CTSLMAPK3MAPK1TBK1CTSBANPEPHSPA5STAT3TGFB1IL10IL-6TP53CASP8IL1BCCL2CXCL8IFNGIL1ACXCL2CRPCXCL10CD40LGCCR5HLA-AFURINHLA-DRB1ADAGAPDH
Genes (49): MAPK8, TBK1, ADA, IL6, SERPINE1, CTSL, CRP, HMOX1, HLA-A, HSPA5, CXCL8, TNF, DPP4, MAPK1, ANPEP, CXCL10, IL1B, STAT1, GAPDH, CXCL2, EGFR, F2, CTSB, IL10, MAPK14, CD40LG, IL2, HLA-DRB1, IFNG, CCL2, VEGFA, CASP3, ICAM1, IL4, ERN1, FURIN, MAPK3, CCR5, CCND1, IL1A, TTR, NFKB1, MCL1, STAT3, G6PD, PPARG, TGFB1, TP53, CASP8

Column: mmc3.docx-0-Gene
Caption: Multimedia component 3
Genes (144): STAT1, TBK1, STAT3, PRKRA, IFTAP, SFTPD, MASP2, NFKB1, TGFB1, IL5, NPC2, CCND1, CLEC4G, TF, IFNL3, TNF, ISG15, HLA-DRB1, CEACAM5, FBN1, SERPINE1, SH2D3C, SARS1, MCL1, CD34, CCL4, IFIH1, DDX1, MYOM2, IL18, SCARA3, NLRP3, HLA-A, CXCL8, SPIDR, CANX, CLEC4M, HSPA5, CISH, MAPK14, IL4, IFNB1, CXCL2, F2, PLP2, CD4, ADA, CXCL10, IL10, PPP1CA, TTR, MAPK3, CCL5, CTSL, GPT, IFNG, IL1A, VEGFA, G6PD, SEC23IP, ERN1, CD209, TP53, PALS1, CD79A, CTSB, AGTR2, CXCR3, ASZ1, CDSN, FURIN, TRAF3, IFITM2, ICAM3, MAPK8, IL2RA, CD14, SERPINA3, H2AC18, AICDA, RNASE3, RIGI, PIK3C2A, SH2D3A, AGTR1, FCGR2A, SPECC1, TBPL1, CXCL9, CRP, CWC15, IFITM3, DEFB4A, CD40LG, CCL7, CXCL1, MAPK1, INS, VTN, FGF2, NIBAN3, IFNA1, CTRL, PPARG, CCR6, IRAK3, CCL2, IL17A, ALB, ANPEP, GAPDH, REN, EGFR, ERVW-1, CCL3, HLA-B, IL1B, PKD1, CCL11, CD8A, DPP4, CCR5, ICAM1, ACE, TLR3, XPC, NEU1, HMOX1, IL2, MBL2, CASP8, IRF3, CD3D, MX1, IL6, SARS2, IFITM1, CASP3, IL13, TYRP1, TMPRSS2, CSF2, ACE2, TMPRSS11D

Column: mmc4.docx-0-Name
Caption: Multimedia component 4
Genes (8): CXCL8, IL1B, IL6, STAT3, MAPK14, TNF, IL10, TP53
